Paper: PMC10142087
Source: Rummagene, which extracts columns of genes from supplementary tables. Genes are given as human symbols even where the study used another organism, and not in the table's order.

Column: life-13-00893.nxml--MNC; life-13-00893.nxml--Unnamed_4; life-13-00893.nxml--Unnamed_7
Caption: binding affinity with five targets of the HIF-1 signaling pathway linked to inflammatory function (**Table 3**)  Docking score of highly enriched pathway targets of inflammation with key bioactives, standard medicines and theirs co-crystallized ligandsTLR4EGFRFLT1NOS3NOS2
Genes (42): PPARA, ALOX5, MAPK14, PTGES, PPARG, NOS3, FGF2, GBA1, PLAU, PTPRC, PLAT, TLR4, PARP1, CYP2C19, PDGFRB, FLT1, TRPA1, LCK, PTGFR, PTGDR2, JAK2, SIRT1, PLA2G4A, CD38, PTGER3, PTGER4, ADORA1, EGFR, CNR2, KCNK3, F2R, CNR1, HRH1, F2, NR1H4, NOS2, NPY5R, FABP1, PLA2G2A, KCNK9, LTB4R, TRPV1

Column: life-13-00893.nxml--Gene
Genes (5): TLR4, NOS2, NOS3, EGFR, FLT1
